Source: Rummagene, which extracts columns of genes from supplementary tables. Genes are given as human symbols even where the study used another organism, and not in the table's order.

Genes (5): INSR, LIAS, MGAM, RB1, TFF2
Column: 12862_2016_862_MOESM1_ESM.docx-0-Abbr

Paper: PMC5237248
